Paper: PMC10190180
Source: Rummagene, which extracts columns of genes from supplementary tables. Genes are given as human symbols even where the study used another organism, and not in the table's order.

Column: KEPI_18_2211369.nxml--Genes
Caption: total of 27 CpGs were significantly correlated to biochemical variables (p < 0.05, r>|0.5|) (**Table 2**)  CpGs most correlated to biochemical variablesMAPK1PAX7MTORERBB4LOC646214CAMTA1GAD1EGFRESRRBESRRGPDIA5PRKAA2PTPRN2RASGRF2SYKAKT2MINOS1-NBL1NBL1OR4A16GNAQCACNA1D
Genes (20): CACNA1D MAPK1 SYK EGFR GNAQ MICOS10-NBL1 PDIA5 CAMTA1 PRKAA2 MTOR PTPRN2 PAX7 ESRRG ERBB4 OR4A16 NBL1 RASGRF2 AKT2 ESRRB GAD1
